Source: Rummagene, which extracts columns of genes from supplementary tables. Genes are given as human symbols even where the study used another organism, and not in the table's order.

Genes (99): ABCB7, ADGRB3, AGO4, AK2, ARFIP1, ARK2N, ARL8B, ARRDC3, ATP4B, ATP6AP2, B4GALT5, BARHL2, C1GALT1, C2orf80, CABP7, CCDC144A, CCDC6, CCKBR, CCT6A, CDC14A, CDK5R1, CLCN6, CTSA, DCP2, DCTN3, DDX6, EMG1, EMP1, EOGT, GADD45A, GLRX5, H4C5, HLA-DQB2, HOMER1, INO80, ITGA9, KAT7, KRT76, LALBA, LAMB2, LYSMD2, MACIR, MAFB, MDM4, MEOX2, MITF, MMD, MMP10, MMP15, MRAS, MRGPRX3, MTMR9, MXD1, NPEPL1, NPTN, OBI1, OTX2, PARPBP, PDE1C, PHAX, PIGA, PIGS, PIK3IP1, PNRC2, PPP1R10, PPP6R1, PRNP, PTPRA, QKI, RAB34, RTN4, S1PR1, SLC12A7, SNN, SNX27, SNX3, SOS1, SOS2, SPRYD7, ST8SIA3, STX3, SZRD1, TMED7, TMEM165, TMEM187, TMEM217, TMEM266, TMEM54, TNFRSF6B, TNRC6A, UBAP2L, UQCC4, USP48, VPS37A, WDR20, WDR47, ZDHHC7, ZNF274, ZNF33A
Column: pone.0158961.s005.xlsx-TargetScan7-S3_Table_Putative_target_genes_list_from_TargetScan_database
Caption: CCK-BR, MEOX2, MITF, SNN attracted our attention for their high scores in both algorithms (**S3**)  Putative target genes list from TargetScan database.ATP6AP2, CCKBR, MEOX2, GLRX5, TNFRSF6B, C5orf30, SNN, GADD45A, ARL8B, PDE1C, NPTN, NPEPL1, MITF, CLCN6, KRT76, CDK5R1, AK2, TMEM54, C18orf25, SOS2 … …(XLSX)  Click here for additional data file

Paper: PMC4982598
